Paper: PMC2722017
Source: Rummagene, which extracts columns of genes from supplementary tables. Genes are given as human symbols even where the study used another organism, and not in the table's order.

Column: pone.0006641.s002.xls-Supplemental_Online_Table_S2-Unnamed_1
Caption: Supplemental online **Table S2**  PCR primer information(0.22 MB XLS)  Click here for additional data file
Genes (24): HSPB2 CRYAB UCP3 ZMPSTE24 TRDMT1 UCP2 PPARGC1A SCD BECN1 SIRT1 IGF1R NOTCH1 MTOR LMNA TP53 APOB DLL1 SIRT3 ING1 DNMT3B PPARG KL DNMT3A CDKN2A
